Gene lists read by software from the paper's tables and supplementary files (Rummagene). Names were converted to human gene symbols, whatever the organism studied; row order is not kept.

Genes (42): AGFG1, AKAP12, ALDOA, ATP2B1, BAG1, CASP4, CKAP4, CRK, CSTB, EIF1, ERBB2, GAPDH, H2AZ1, HLA-B, HPCAL1, ITGA2, KLF10, KLF6, KRT18, KRT19, KRT7, KYNU, MT2A, NACA, NME2, PDAP1, PNP, PUM3, RELA, RPS26, RPS3, SLC20A1, SLC2A1, TMF1, TPBG, TRA2A, TUBA1A, UBC, UGP2, UQCRC2, VDAC2, VEGFA
Column: 13059_2015_692_MOESM6_ESM.xls-qPCR_expression-Table_S4_Information_on_primers_used_in_qPCR_expression

Genes (12): BUB3, EBAG9, GPR82, IDH3A, KRAS, MAN2A1, MAP4K4, MDH2, MGST2, PNPT1, RCN2, WDR3
Column: 13059_2015_692_MOESM6_ESM.xls-ddPCR-Unnamed_4

Genes (96): ADAMTS7, ADGRB1, AHNAK2, ALDH1L1, AP5M1, ARHGEF5, ARMCX4, CABIN1, CCDC88C, CMTR2, CNTNAP1, CPS1, CROCC, CSPG4, CSRNP3, CTAGE9, CYP11B2, CYP4F12, DEPDC1, EBAG9, EHBP1, FAT3, FBXW10, FCGBP, FIGNL1, FMNL3, FOXD4L1, FRG2C, GPR82, GRIK2, HDAC9, HSP90AB1, IRF2BP2, IRGC, KCNK4, KIFC2, KRAS, KRT6C, KRT81, KRTAP10-12, KRTAP10-6, LPAR1, MARF1, MPO, MROH2B, MST1, MUC12, MUC4, NACAD, NBPF10, NIPAL2, NOP16, OR13D1, OR2T34, OR4C6, OR9A2, OTOG, P4HA2, PABPC3, PCDHA4, PCDHB10, PHKA1, POTEJ, POU4F2, PPARGC1B, PPP1R13B, PRAMEF14, PRAMEF6, PSKH2, RAB22A, RBM10, SHANK1, SLC47A2, SLITRK3, SORL1, STAG3, TBC1D3, TBX2, TIGD2, TMEM259, TNXB, TRPC6, TRPV3, UGT1A8, UNC13A, USP17L11, USP32, VCF2, WDFY4, WNK2, ZNF208, ZNF479, ZNF518B, ZNF717, ZNF727, ZNF804A
Column: 13059_2015_692_MOESM2_ESM.xls-Overlap-Table_S1_Somatic_mutations_identified_in_patient_tumor_and_PDX_cells_The_total_mutations_are_in_Pt_tumor_and_Xeno_pooled_sheets_respectively

Genes (309): ADAM32, ADAMTS7, ADGRB1, AGAP4, AGAP9, AHNAK2, AKR7A3, ALDH1L1, ANKRD11, ANKRD27, ANKRD30A, ANKRD36B, AP2A1, AP5M1, APC2, APOBEC3B, APOE, ARHGEF5, ARMCX4, BABAM1, BCKDHB, BICDL2, BST1, BTG3, C22orf23, C4A, C9orf50, CA3, CABIN1, CACNA1A, CCDC88C, CCNB3, CD74, CDK13, CEP135, CLIC3, CMTR2, CNNM3, CNOT9, CNTNAP1, CNTNAP3, COL4A6, COQ8B, COX5A, CPS1, CROCC, CS, CSPG4, CSRNP3, CT47A7, CTAG1A, CTAGE9, CTBP2, CTDSP1, CYBC1, CYP11B2, CYP4F12, CYP51A1, DARS2, DEPDC1, DIP2C, DLG3, DYDC1, E4F1, EBAG9, EHBP1, EMC6, EPPK1, ESX1, FAT3, FBRSL1, FBXW10, FCGBP, FIGNL1, FLYWCH1, FMNL3, FOLH1, FOXD4L1, FRAT1, FRG2C, FRMD8, FZD1, GAGE12B, GAGE2A, GFPT1, GLDC, GOLGA6A, GOLGA6B, GOLGA6L6, GOLGA8A, GOLGA8B, GOLGA8O, GPR153, GPR82, GPRIN2, GRIK2, GUCY2D, HCN3, HDAC9, HFM1, HNRNPR, HSP90AA1, HSP90AB1, IFNA4, IGFL1, ILF3, INSRR, IRF2BP2, IRGC, JMJD7-PLA2G4B, KCNK4, KIAA0319, KIFC2, KLHL2, KMT2C, KPNA4, KRAS, KRT33A, KRT6C, KRT81, KRTAP10-12, KRTAP10-2, KRTAP10-6, KRTAP4-11, KRTAP9-2, LAMA5, LCN15, LIME1, LMTK3, LPAR1, LRPPRC, LRRC71, MAFF, MAGEA9, MAGEC1, MAP6, MARF1, MED14, METTL27, MEX3D, MLXIPL, MPO, MPV17L2, MRGBP, MROH2B, MST1, MTMR8, MUC12, MUC2, MUC4, MUC5B, MUC6, MXRA8, MYH4, MYL1, MYO6, MYO7A, MYPOP, NACAD, NBPF10, NBPF14, NDRG1, NICOL1, NIPAL2, NOP16, NOP53, NTRK1, NUFIP1, NXF2, OAT, OCA2, OR13C2, OR13D1, OR2T3, OR2T34, OR4C6, OR6B2, OR9A2, OTOG, OTUD1, OTULIN, P4HA2, PABPC3, PAX1, PCDHA4, PCDHB10, PCDHB8, PCLO, PCSK7, PDLIM2, PDZD7, PDZK1, PDZRN3, PHF12, PHIP, PHKA1, PHYHIP, PICK1, PLEKHG5, POTED, POTEE, POTEH, POTEJ, POU4F2, PPARGC1B, PPP1R12C, PPP1R13B, PRAMEF14, PRAMEF15, PRAMEF6, PRB3, PRG4, PRRT3, PSKH2, PTPRN2, PYROXD2, RAB22A, RABL2B, RADIL, RASA4, RAVER1, RBM10, RBMX, RGL3, RIMBP3, RNF207, RPL14, RPL8, RPLP0, RUFY3, SBNO2, SET, SGF29, SHANK1, SIRT1, SKI, SLC25A5, SLC47A2, SLITRK3, SMARCA4, SNX7, SORL1, SOX18, SPACA9, SPATA7, SPDYE3, SPEG, SPMIP6, SPTBN4, STAG3, STBD1, SUDS3, SYN1, TAS2R30, TBC1D3, TBC1D3B, TBC1D3G, TBC1D3H, TBX2, TBX6, TBXT, TGFB1, TIGD2, TLE5, TLK1, TMEM132C, TMEM158, TMEM259, TNXB, TOX2, TPSAB1, TPSB2, TRIP10, TRPC6, TRPV3, TTBK1, UBALD2, UGT1A8, UNC13A, USP17L11, USP17L17, USP17L20, USP17L24, USP17L3, USP18, USP32, VCF2, WASHC1, WDFY4, WDHD1, WDR82, WNK2, ZFP36, ZNF107, ZNF208, ZNF430, ZNF479, ZNF492, ZNF518B, ZNF658, ZNF676, ZNF701, ZNF705G, ZNF717, ZNF727, ZNF729, ZNF804A, ZNF91, ZNF98
Column: 13059_2015_692_MOESM2_ESM.xls-Pt_tumor-Gene

Genes (890): ABCA4, ABHD17C, ACAN, ACMSD, ACOT1, ACSM2A, ACSM5, ACSS3, ACTMAP, ADAM32, ADAMTS10, ADAMTS17, ADAMTS2, ADAMTS20, ADAMTS7, ADAMTS9, ADAMTSL3, ADGB, ADGRB1, ADGRB2, ADGRB3, ADGRG2, ADGRG6, ADGRL2, AEBP2, AFG2A, AGAP9, AGBL2, AGO3, AGRN, AHNAK2, AIFM2, AKAP10, AKAP6, ALAS2, ALDH1L1, ALG11, ALMS1, AMD1, AMZ1, ANKRD11, ANKRD30B, ANKRD42, ANKS6, ANO5, AP5M1, AP5Z1, APLP1, APOB, APOC1, AQP12A, AQP7, ARHGAP24, ARHGAP44, ARHGAP5, ARHGEF12, ARHGEF5, ARMCX4, ARRB2, ARVCF, ASB11, ASB13, ASCL2, ATAD3A, ATAD3C, ATP10B, ATP2A3, ATRX, ATXN2, AVP, AVPR1A, BAG3, BAZ1A, BBC3, BCAM, BCL7A, BCL9L, BCLAF1, BDNF, BICRA, BMP2, BMS1, BMX, BRF1, BUB3, C12orf76, C1GALT1, C20orf203, C22orf42, C3AR1, C7, CA9, CABIN1, CABLES1, CACNA1A, CACNA1C, CACNA1E, CACNA1F, CACNA2D1, CADM3, CALHM6, CAPRIN2, CAPSL, CARM1, CARMIL2, CASP3, CATSPERB, CBFA2T3, CBS, CCDC120, CCDC185, CCDC3, CCDC85C, CCDC88A, CCDC88B, CCDC88C, CCNA1, CCNF, CD180, CD276, CDADC1, CDC14B, CDC25A, CDC27, CDC42EP5, CDH4, CDH8, CDHR1, CDK13, CDKN1C, CDKN2A, CDY2A, CELA2B, CELF4, CEP295, CEP44, CEP89, CES4A, CFAP210, CFAP46, CFAP73, CGB2, CGB5, CHGA, CHM, CHODL, CHRNB4, CHST2, CILP2, CIROZ, CISD3, CIT, CITED4, CLEC11A, CLMN, CLSTN2, CLTCL1, CLUH, CMTR2, CNDP2, CNGA2, CNST, CNTNAP1, CNTNAP2, CNTNAP5, CNTRL, COA3, COL19A1, COL28A1, COL4A5, COL8A2, CORO6, CPS1, CPT1A, CRB1, CROCC, CSF3R, CSPG4, CSRNP3, CT47A1, CTAGE4, CTAGE9, CTBP2, CTXN1, CUBN, CUL7, CUTC, CXorf66, CYP11B2, CYP26C1, CYP2W1, CYP4F12, CYP4F2, DAAM2, DACH1, DAZ3, DCAF12L1, DCAF12L2, DECR1, DEPDC1, DHX34, DISP3, DLG5, DLGAP3, DMBT1, DMD, DNAAF5, DNAAF9, DNAH9, DNAI2, DNAJC17, DNALI1, DNM3, DOC2B, DOCK2, DOT1L, DPP6, DPY19L2, DSPP, DST, DTWD2, DYNLT3, DZIP1L, EBAG9, EFTUD2, EHBP1, EIF4A1, ELK1, ELOA, ELP4, EN1, EP400, EPHA10, EPHB1, ERN2, ESPNL, ETS2, EVPL, FAAH, FAM117B, FAM120B, FAM170B, FANCA, FANCB, FAT3, FBN3, FBRSL1, FBXL6, FBXO44, FBXO46, FBXW10, FBXW4, FCGBP, FCGR3A, FCMR, FGGY, FHDC1, FIGNL1, FMN1, FMNL3, FNBP1, FNDC1, FNIP2, FOXC1, FOXD2, FOXD4L1, FOXK2, FOXN2, FOXO3, FOXP1, FOXP4, FRAS1, FREM2, FRG1, FRG2C, FRK, FRY, FUOM, FUT3, FYB2, G3BP1, GABRD, GABRE, GALR2, GAPVD1, GARIN2, GAS1, GAS6, GATA3, GCH1, GGT1, GJA3, GJC2, GLOD5, GLTP, GOLGA6B, GOLGA6C, GOLGA6L1, GOLGA6L10, GOLGA6L4, GOLGA8A, GOLGA8B, GOLGA8O, GOT2, GP1BA, GPA33, GPATCH3, GPKOW, GPR82, GREB1L, GRIK2, GRIK3, GRIN2D, GRIN3A, GSC, GSE1, GSG1L, GSR, GTF2H4, GTF3A, H4C4, HCFC1, HDAC9, HERC2, HERC3, HGD, HGF, HLA-A, HLA-DRB5, HMCES, HMCN1, HNF1B, HOMER3, HOOK2, HOXD11, HPR, HR, HSD17B13, HSDL2, HSP90AB1, HSPA5, HSPH1, HTRA3, HYDIN, IDH3A, IER5, IGF2R, IGFN1, IGSF3, IGSF9, IL17RD, IL9R, INHBB, INO80B, INPP5J, INSRR, INSYN2B, INTS1, INTS10, INTS2, INTS6, INTS8, IQSEC3, IRAG1, IRF2BP2, IRF2BPL, IRF5, IRGC, IRX3, ITGA11, ITGA8, ITPRID1, ITPRIP, JMJD1C, KALRN, KATNBL1, KBTBD11, KBTBD13, KCNA5, KCNJ3, KCNK4, KCNQ5, KCNT1, KIAA2013, KIFC2, KLHL35, KLK1, KLK12, KNTC1, KPNA7, KRAS, KREMEN1, KRT31, KRT6C, KRT81, KRTAP10-12, KRTAP10-6, KRTAP2-3, KRTAP4-11, KRTAP4-9, KRTAP5-2, KRTAP9-2, L1TD1, L3MBTL2, LCE1D, LEMD2, LENG8, LGALS9B, LILRA6, LIPK, LMTK1, LMTK3, LPAR1, LPO, LRP11, LRP1B, LRRC24, LRRC31, LRRC37B, LRRC4C, LRRC75A, LRRTM1, LRRTM3, LRTM3, LTBP2, LZTS2, MAB21L4, MACF1, MAGEA4, MAGEB1, MAGED1, MAGEL2, MAGI1, MAN2A1, MAN2A2, MAP1S, MAP3K10, MAP3K15, MAP3K19, MAP3K20, MAP4K4, MARF1, MARK1, MARVELD2, MBD2, MBTPS2, MC3R, MCM3, MDH2, MED12L, MEIS3, MGST2, MGST3, MICU3, MIGA2, MMP19, MMRN1, MOSPD3, MPHOSPH8, MPO, MROH2B, MROH6, MRPL55, MRPS31, MSL3, MST1, MTCH1, MTMR9, MTREX, MTRFR, MUC12, MUC2, MUC22, MUC4, MUC6, MXRA5, MYBBP1A, MYBPH, MYH14, MYH7, MYO1C, MYT1L, MZT2A, NAA15, NACAD, NADK, NALCN, NAV1, NAV3, NBEA, NBPF10, NBPF11, NBPF15, NCAN, NCKAP1, NCKAP1L, NDE1, NEK3, NEUROD1, NFKBIL1, NFXL1, NHSL1, NICOL1, NID1, NIPAL2, NKX1-2, NLRP10, NLRP6, NLRP7, NOD1, NOP16, NOP53, NOS2, NOX3, NOX5, NPAP1, NPEPPS, NPTXR, NR2E3, NR6A1, NRCAM, NRGN, NTRK3, NUDT3, NUMBL, OBI1, OR10G4, OR10G9, OR11H12, OR13C2, OR13C5, OR13D1, OR2L8, OR2M2, OR2T27, OR2T34, OR2T4, OR4C3, OR4C6, OR52I2, OR5H14, OR6B3, OR7D4, OR8B3, OR9A2, OR9G1, OSBP2, OTOG, OTOP1, OTOP3, OVGP1, OXCT2, P2RX5, P3H1, P4HA2, PABPC3, PAEP, PARD3B, PARN, PARP10, PARP4, PARVB, PAX2, PCDH1, PCDHA4, PCDHB10, PCDHB13, PCDHB8, PCSK1N, PCYT1B, PDE4DIP, PDILT, PDZD7, PFKFB2, PFKFB4, PGAP6, PHKA1, PHTF2, PIH1D1, PIK3CA, PIN4, PKD1, PKDCC, PKN1, PKP3, PLBD2, PLEC, PLIN4, PLPPR3, PLXND1, PNMA8A, PNPT1, PODN, POLL, POMT1, POSTN, POTEA, POTEC, POTED, POTEJ, POTEM, POU3F3, POU4F2, PPARGC1B, PPFIA3, PPIAL4D, PPIAL4E, PPIAL4G, PPP1R12C, PPP1R13B, PPP1R14A, PPP2R5D, PPP3CB, PRAME, PRAMEF14, PRAMEF15, PRAMEF22, PRAMEF5, PRAMEF6, PRAMEF7, PRAMEF8, PRDM15, PRDM9, PRF1, PRH2, PRR11, PRR12, PRR23A, PRR35, PRSS3, PRSS53, PRX, PSG5, PSKH2, PSPC1, PTBP2, PTPN13, PTPN14, PTPN5, PUS7, PXDNL, RAB22A, RABGAP1L, RAD21, RAI2, RASA4B, RASIP1, RB1, RBM10, RBM15B, RBMXL1, RCN2, REEP1, RERE, REV1, RFESD, RFPL4A, RGCC, RGS3, RIC8A, RMND5A, RNF144B, RNF43, ROBO1, ROCK1, RPL21, RPS6KA3, RPS7, RPUSD2, RTF1, RYR2, RYR3, SALL4, SAMD1, SAMD3, SARM1, SCAF1, SCAND3, SCARF1, SCN10A, SECISBP2L, SEL1L, SEMA4D, SEMA5A, SERINC5, SERPINB2, SGSM2, SH2D2A, SH2D6, SHANK1, SHISA9, SHMT1, SHPK, SIGIRR, SIGLEC8, SIRAL2, SIX3, SKIC2, SLC10A2, SLC22A3, SLC25A6, SLC29A4, SLC2A9, SLC35A2, SLC35B3, SLC43A2, SLC47A2, SLC52A3, SLC6A7, SLC7A1, SLC7A2, SLIT2, SLIT3, SLITRK3, SMARCAL1, SMARCD3, SNAPC2, SNCAIP, SNRNP200, SNTB2, SOBP, SORBS3, SORL1, SOX18, SP8, SPANXC, SPAST, SPATA31A3, SPATA31F1, SPATA6, SPDYE1, SPDYE2, SPDYE5, SPHKAP, SPN, SPRED3, SRRM4, SS18L1, ST6GAL2, STAG3, STARD13, STARD3, STK17A, STOX1, STRA8, STRIP1, STRN, SYAP1, SYNE1, SYNE3, SYT16, TAAR1, TAMALIN, TAP2, TAS2R41, TAS2R43, TBC1D17, TBC1D3, TBC1D3G, TBC1D3H, TBX1, TBX2, TCN2, TCTN2, TENT5A, TERF2, TESK2, TEX11, TFEB, THOC3, TIGD1, TIGD2, TLN1, TM7SF2, TMED5, TMEM119, TMEM128, TMEM158, TMEM176B, TMEM259, TMEM39B, TMEM98, TNFRSF25, TNFSF12, TNFSF4, TNXB, TOP3B, TOPAZ1, TOR4A, TOX, TPBGL, TPRX1, TPSAB1, TRAK1, TRANK1, TRIM17, TRIM64C, TRNP1, TRPA1, TRPC6, TRPM4, TRPV3, TSC1, TTC3, TTC36, TTC39A, TUBB8, TUBE1, TUBGCP6, UBAP1L, UBE2O, UBL4A, UCKL1, UGT1A8, UHRF2, UNC13A, UNC5C, UNC79, UNCX, USH2A, USP17L11, USP17L12, USP17L17, USP17L20, USP17L24, USP31, USP32, USP36, USP6, USP7, USP9X, UTF1, UTS2R, VARS2, VCF2, VIM, VMAC, VPS16, VPS51, VPS9D1, VTI1B, VWF, WDFY4, WDR3, WDR7, WDR81, WDR87, WDR88, WNK2, WNK3, WNT3, WWC3, XKR6, XPO5, XRN1, YBX3, YEATS2, YIPF2, ZBED1, ZC3H11D, ZDHHC11, ZDHHC8, ZNF141, ZNF157, ZNF208, ZNF285, ZNF318, ZNF335, ZNF440, ZNF479, ZNF518B, ZNF536, ZNF550, ZNF577, ZNF580, ZNF606, ZNF628, ZNF638, ZNF676, ZNF717, ZNF727, ZNF804A, ZNF804B, ZNF808, ZNF814, ZNF90, ZNF93, ZPBP, ZSWIM8, ZZZ3
Column: 13059_2015_692_MOESM2_ESM.xls-Xeno_pooled-Gene

Genes (68): ADM, AGFG1, AKAP12, ALDOA, ATP2B1, BAG1, BBS9, CASP4, CDS1, CKAP4, CRK, CSTB, CYP24A1, DBP, DEFB1, EIF1, ERBB2, FADD, FEZ2, FUCA1, FURIN, FUT3, GAPDH, GRB7, H2AZ1, HLA-B, HMBS, HPCAL1, ITGA2, KLF10, KLF6, KRT18, KRT19, KRT7, KYNU, LAMB1, MT2A, NACA, NME2, P2RX5, PDAP1, PEX7, PNP, POLD3, PPIF, PRDM2, PUM3, RELA, RND3, RPS26, RPS3, S100P, SERPINE1, SLC20A1, SLC2A1, STARD3, STC1, STX1A, TMF1, TPBG, TRA2A, TUBA1A, UBC, UGP2, UQCRC2, VDAC2, VEGFA, WNT10B
Column: 13059_2015_692_MOESM11_ESM.xls-Table_S3-Table_S3_Prognostic_genes_used_for_computing_risk_scores

Paper: PMC4506401
